Gene lists read by software from the paper's tables and supplementary files (Rummagene). Names were converted to human gene symbols, whatever the organism studied; row order is not kept.

Genes (9): CYP3A4, CYP1A2, UGT1A1, PGR, SULT1E1, CYP1A1, COMT, SULT1A1, CYP1B1
Column: v1.xml-Table_1-Gene

Paper: PMC2574710
